Source: Rummagene, which extracts columns of genes from supplementary tables. Genes are given as human symbols even where the study used another organism, and not in the table's order.

Genes (6): ASH1L CHD8 FOXG1 SCN9A SHANK3 TCF4
Column: 41398_2025_Article_3778.nxml-Table_2-Genes

Paper: PMC12727832
